Paper: PMC12755970
Source: Rummagene, which extracts columns of genes from supplementary tables. Genes are given as human symbols even where the study used another organism, and not in the table's order.

Column: BRB3-16-e71173-s001.docx-1-Gene_SNP
Genes (20): ACE, ALDH2, APOE, BDNF, CCR2, COMT, CST3, DBH, DTNBP1, GAD1, GBA1, GCLM, HFE, MMP9, MTHFR, NOS3, PPARA, SLC18A2, SNCA, WWC1
